Paper: PMC3604885
Source: Rummagene, which extracts columns of genes from supplementary tables. Genes are given as human symbols even where the study used another organism, and not in the table's order.

Column: v1.xml-TABLE_2-Symbolb
Genes (83): AADAC AADACL2 ABCA8 ABI3 ACACB ACAT1 ALKAL2 AOX1 BCL2 BHLHE40 BRINP2 BTBD3 CALCRL CAVIN2 CCL15 CCL18 CD34 CFI CHEK2 CLEC14A CLTRN CPB1 CTSW CXCL12 DYNC2LI1 EFEMP1 EPHX1 ERMP1 EXOG FAXDC2 FZD8 GIMAP6 GIMAP7 GJA4 GLB1L2 GPR34 GPRC5A GRAP GSTA4 GZMA HLA-DOA IL15 ITM2A KITLG KLRC1 KRT14 LDB2 LGALS9 LRRN4CL MAP6D1 MEIS1 MS4A4A MSMO1 NFIB OGN OLFML1 P2RY14 PANX1 PARPBP PDK4 PGM5 PIK3R1 PLPPR4 PLSCR4 PRPS2 RGS22 RGS5 RHOJ SAMD3 SHE SKAP1 SLC7A5 SNX21 TCN2 TGFBI TLR7 TM4SF18 TMT1A TSHZ2 TSPAN7 UNG UPP1 VWF

Column: v1.xml-TABLE_5-Gene_symbol
Genes (14): ADAMTS5 BCL2 CNR1 CXCL12 CXCL14 GNLY IGF2 IGFBP2 IGFBP4 IGFBP6 IL1RN IL6 PAEP PTGS2
